Source: Rummagene, which extracts columns of genes from supplementary tables. Genes are given as human symbols even where the study used another organism, and not in the table's order.

Genes (2293): A2M A4GALT AASS ABCA1 ABCA7 ABCB1 ABCF2 ABCG1 ABHD14B ABLIM1 ABTB1 ABTB2 ABTB3 ACACA ACACB ACADVL ACBD4 ACE ACER2 ACKR3 ACOT4 ACOT7 ACSL6 ACTG1 ACTN1 ACTR3C ACTRT3 ACVR2B ADA2 ADAM15 ADAM19 ADAM22 ADAM23 ADAMDEC1 ADAMTS10 ADAMTS6 ADAT2 ADCY3 ADCY7 ADD2 ADD3 ADGRA3 ADGRE1 ADGRG5 ADM2 ADO ADRB2 ADRM1 AFAP1L1 AFAP1L2 AFF3 AFMID AGAP1 AGO4 AHCY AHNAK AHR AHSA1 AIF1L AIFM2 AIM2 AIMP2 AK2 AK4 AK5 AK6 AKAP6 AKAP7 AKNA AKR1A1 ALDH1A2 ALDH2 ALDH6A1 ALDH7A1 ALS2CL ALYREF AMD1 AMIGO1 AMOT AMY2B ANK1 ANKH ANKRD13B ANKRD22 ANKRD34A ANKRD37 ANKRD55 ANTKMT ANXA2R AOAH AOC1 AP1S3 APBA2 APBB1IP APOBR APOL4 APOO AQP3 AQP9 AREG ARHGAP12 ARHGAP15 ARHGAP21 ARHGAP31 ARHGAP39 ARHGAP45 ARHGAP9 ARHGDIB ARHGEF11 ARHGEF18 ARHGEF3 ARHGEF4 ARHGEF9 ARID5A ARID5B ARL11 ARMC6 ARNT2 ARPC5L ARRDC2 ARSB ASB13 ASB2 ASCL2 ASIC1 ASPHD2 ASPNAT ASRGL1 ATAD3A ATAD3B ATAD5 ATF3 ATF4 ATF5 ATG9B ATL1 ATM ATN1 ATOSA ATP10A ATP12A ATP1B3 ATP2A2 ATP5MC1 ATP6V0A2 ATP6V0B ATP8A2 ATP8B2 ATXN7L1 AUH AURKA AVEN AVIL AVPI1 AXIN2 AXL AZIN2 B3GALT2 B3GALT4 B3GNT5 B3GNT8 B4GALNT4 B4GALT2 B4GALT5 B4GAT1 B9D1 BACE1 BAIAP2L1 BAIAP3 BANF1 BATF BATF3 BAZ2B BBS2 BCAS3 BCAT1 BCL11B BCL2L1 BCL2L14 BCL3 BCL9L BCS1L BEND3 BEND5 BEX3 BHLHE40 BICDL1 BIN2 BIRC5 BLK BLM BLTP3B BMF BMPR2 BNIP1 BNIP5 BOLA3 BOP1 BRIX1 BRSK1 BSCL2 BTBD19 BTBD2 BTBD8 BTD BTK BTN2A2 BTN3A1 BTN3A2 BTN3A3 BUB1B BYSL C11orf21 C12orf42 C13orf46 C14orf132 C15orf62 C16orf54 C16orf86 C17orf107 C17orf58 C1QBP C1QTNF1 C1orf115 C1orf162 C1orf21 C1orf216 C21orf58 C2CD4A C2orf15 C3 C3AR1 C3orf18 C4orf46 C5 CA11 CA5B CABLES1 CACHD1 CACNA1I CAD CALCOCO1 CALCRL CALD1 CALHM2 CALR CAMK2D CAMK2G CAMK4 CAMSAP3 CAPN5 CAPS CARD6 CARF CARHSP1 CARS1 CASKIN2 CASZ1 CATSPERB CAVIN3 CBLN3 CBX4 CCDC102B CCDC121 CCDC124 CCDC146 CCDC15 CCDC167 CCDC6 CCDC66 CCDC86 CCDC88A CCL17 CCL2 CCL20 CCL24 CCL3 CCL3L3 CCL4 CCL4L2 CCL5 CCM2 CCNB1 CCND2 CCNE1 CCNI2 CCR8 CCR9 CCRL2 CCT2 CCT3 CCT5 CCT6A CCT7 CCT8 CD101 CD109 CD14 CD160 CD180 CD1C CD1E CD200 CD207 CD27 CD274 CD300LB CD320 CD34 CD36 CD38 CD3G CD4 CD40LG CD48 CD52 CD63 CD69 CD7 CD70 CD79A CD80 CD93 CDC14B CDC20 CDC25A CDC25B CDC42BPG CDC45 CDC6 CDCA5 CDH1 CDH23 CDHR1 CDHR3 CDK2 CDK2AP1 CDK4 CDK5R1 CDK6 CDKN1A CDKN2B CDKN2C CDKN2D CDNF CDS1 CDT1 CEBPA CEBPB CEBPE CELA1 CELSR1 CELSR2 CELSR3 CEND1 CENPF CENPK CENPM CENPN CENPU CENPV CENPW CEP112 CEP126 CEP128 CEP170B CEP55 CEP68 CES4A CFAP44 CFAP95 CFH CFLAR CFP CGAS CHAC1 CHAC2 CHAF1B CHCHD6 CHDH CHEK1 CHI3L1 CHI3L2 CHKA CHLSN CHMP7 CHORDC1 CHPF CHRNA5 CHRNA6 CHST15 CHSY1 CIAO2B CIB2 CILP2 CIMAP1B CIP2A CISD3 CISH CITED2 CKAP2L CKB CKS2 CLC CLDN1 CLDN7 CLEC10A CLEC5A CLEC7A CLHC1 CLIC1 CLIC3 CLIC6 CLMB CLN3 CLN6 CLPB CLSPN CLU CLUH CMKLR1 CMSS1 CMTM4 CNIH2 CNKSR3 CNN2 CNNM3 CNPY4 CNTRL COA7 COL27A1 COL5A3 COL6A3 COL9A2 COLEC12 COMTD1 COPRS COPZ2 CORO1C COX17 CPA3 CPA5 CPAMD8 CPNE7 CPVL CPXM1 CR1 CR2 CRELD2 CREM CRHBP CRIP1 CRIP2 CRISPLD2 CROT CRTAM CRTAP CRTC1 CSF1 CSF1R CSF2 CSGALNACT1 CSRNP1 CST3 CSTA CSTF2 CTDSP2 CTH CTLA4 CTNNAL1 CTNS CTPS1 CTSF CTSK CTSL CTSO CTTN CTU2 CTXN1 CUL4B CX3CR1 CXCL10 CXCL13 CXCL16 CXCL5 CXCL8 CXCR2 CXCR3 CYB5A CYBB CYBRD1 CYC1 CYCS CYP1A1 CYP27A1 CYP27B1 CYP2S1 CYP4V2 CYP51A1 CYP7B1 CYSLTR2 CYSTM1 CYTH4 CYTIP DAB1 DACH1 DACT3 DAGLB DBN1 DBP DCAF13 DCHS1 DCPS DCSTAMP DCTPP1 DCUN1D5 DDHD1 DDIAS DDIT4 DDX10 DDX21 DDX39A DENND6B DEPDC7 DEPTOR DESI1 DGAT2 DGKZ DHCR24 DHCR7 DHRS7B DIP2C DISC1 DKK3 DLC1 DLEC1 DLG2 DLK2 DLL4 DMD DNA2 DNAH6 DNAI4 DNAJA1 DNAJB11 DNAJC18 DNAJC2 DNAJC4 DNAJC6 DNASE1 DNM3 DOCK3 DOCK6 DOHH DONSON DPCD DPEP2 DPH2 DPM2 DPP3 DPYD DPYSL2 DPYSL3 DPYSL4 DRAM1 DRC2 DRC9 DSC1 DSC2 DSCC1 DSG2 DTL DTX1 DTX4 DTYMK DUSP10 DUSP19 DUSP2 DUSP4 DUSP5 DUSP6 DUSP7 DUSP8 DYNC2H1 DYNC2I2 DYNLT1 DYRK1B DYRK2 E2F1 E2F2 E2F7 EBNA1BP2 ECHDC3 ECRG4 EDAR EEA1 EED EEF1A2 EEF1AKMT3 EEF1AKMT4 EEF1E1 EEPD1 EFEMP2 EFHC2 EFNA1 EGR1 EGR2 EGR3 EGR4 EIF2B3 EIF2S2 EIF4EBP1 EIF4G3 EIF5A EIF5AL1 EIF6 ELAPOR1 ELL2 ELOVL6 ELOVL7 EMILIN1 EML2 EMP1 ENO1 ENPP5 EPAS1 EPB41 EPB41L3 EPHA1 EPHA4 EPHB3 EPHB6 EPHX2 EPOP EPPK1 ERBB3 ERG ERMN ERMP1 ERN1 ERP27 ERRFI1 ERVH48-1 ESM1 ESPL1 ESPN ETF1 ETFA ETV7 EVI5 EXO1 EXOSC4 EXOSC8 EZH2 F12 FABP4 FABP5 FADS3 FAH FAIM FAM110C FAM111A FAM111B FAM117B FAM167A FAM20A FAM20C FAM227B FAM241A FAM78A FAM89A FAM8A1 FARSA FARSB FAS FASN FBF1 FBLN5 FBN1 FBP1 FBXL16 FBXL6 FBXO15 FBXO32 FBXO6 FCER1A FCER2 FCGR2A FCGRT FCMR FCN1 FCRL6 FDXACB1 FEN1 FEZ1 FGD3 FGF9 FGFBP2 FGFR4 FGL2 FHIT FITM2 FJX1 FKBP1C FKBP4 FLOT1 FLT1 FLT3 FMO5 FN3K FNBP1L FOS FOSB FOSL1 FOSL2 FOXJ1 FOXM1 FOXP4 FPGS FPR3 FRAT1 FRAT2 FRMD4B FRMPD3 FRY FSBP FSD1 FST FSTL3 FTL FUBP1 FUOM FURIN FUS FXYD7 FYB1 FZD1 FZD2 G6PD GAB1 GAB2 GABPB1 GADD45G GAL3ST4 GALE GALNT12 GALR2 GAPDH GAPT GAR1 GARRE1 GARS1 GART GAS2L1 GAS7 GATA2 GATA6 GBGT1 GBP3 GBP5 GBP6 GCK GCLM GCSAML GDF7 GDPD1 GDPD5 GEM GFI1 GFUS GIMAP1 GIMAP2 GIMAP4 GIMAP5 GIMAP6 GIMAP7 GIMAP8 GINS1 GINS2 GINS3 GJB2 GJB6 GK GLA GLB1L2 GLDC GLG1 GLIPR1 GLIPR1L2 GLIS2 GLIS3 GLRX3 GMNN GMPPB GNA15 GNAO1 GNG7 GNG8 GNGT2 GNL2 GNL3 GNPDA1 GOLGA7B GOLM1 GOT1 GP5 GPA33 GPAT2 GPATCH4 GPC1 GPC4 GPR137 GPR141 GPR146 GPR15 GPR150 GPR171 GPR25 GPR35 GPR84 GPRASP1 GPRASP2 GPRIN1 GPS2 GPSM3 GPT2 GRAMD1B GRAMD1C GRAP GREM1 GRPEL1 GSN GSTM2 GSTM4 GSTO2 GSTP1 GTF2H2 GTF3C6 GTPBP4 GYPC GZMB GZMH H1-2 H2AC11 H2AC6 H2BC5 HACD4 HAS3 HASPIN HAVCR1 HAVCR2 HBEGF HCAR2 HCN2 HDX HEATR5B HECW2 HELLS HEMGN HERC3 HERPUD1 HES6 HFE HIC1 HIF1A HIGD1A HILPDA HIVEP1 HK2 HKDC1 HLA-DMA HLA-DMB HLA-DOA HLA-DPA1 HLA-DPB1 HLA-DQB2 HLA-DRB1 HLA-DRB5 HLA-E HLX HMBS HMGB3 HMGCS1 HMGN5 HMMR HMOX1 HNRNPAB HOMER1 HOMER2 HOOK2 HOXB9 HPCAL4 HPDL HRAS HRH1 HRH2 HRH4 HSD17B11 HSF5 HSP90AA1 HSP90AB1 HSPA14 HSPA1B HSPA2 HSPA6 HSPA9 HSPB1 HSPBP1 HSPD1 HSPE1 HSPH1 HUWE1 HVCN1 HYAL2 HYKK HYOU1 IARS1 ICAM1 ICOS ID2 ID3 IDH3A IDI1 IER3 IER5 IFI35 IFIT1 IFIT2 IFNG IFNLR1 IFRD2 IFT172 IFT56 IFTAP IGFBP3 IGSF3 IGSF9B IKZF4 IL10 IL10RA IL11RA IL12RB2 IL13 IL13RA1 IL15RA IL16 IL17A IL17F IL17RA IL17RB IL17RE IL18R1 IL18RAP IL1A IL1B IL1R1 IL1R2 IL1RN IL21 IL22 IL23R IL26 IL2RA IL2RB IL3 IL31 IL33R IL3RA IL4 IL4I1 IL4R IL5 IL7 IL7R IL9 IL9R ILDR2 ILF2 IMPDH2 INHBA INPP4A IPCEF1 IQSEC1 IRAG2 IRAK1 IRAK2 IRF4 IRF5 IRF6 IRF8 IRGQ IRS2 ISM1 ISOC2 ITGA2 ITGA5 ITGA6 ITGB2 ITGB3 ITGB5 ITGB7 ITM2B ITPKB ITPRIPL1 IZUMO4 JAG2 JDP2 JMJD7-PLA2G4B JSRP1 JUNB JUP KALRN KBTBD3 KBTBD8 KCNC3 KCNH4 KCNK13 KCNK5 KCNMB4 KCNN4 KCNQ1 KCTD7 KIAA0825 KIAA1549 KIF19 KIF1A KIF2C KIFC1 KIFC3 KIRREL2 KISS1R KIT KLC2 KLF10 KLF2 KLF3 KLF4 KLF5 KLHDC1 KLHL22 KLHL24 KLHL3 KLHL32 KLHL34 KLHL5 KLRB1 KLRF1 KLRG1 KMO KPNA2 KPTN KRT1 KRT2 KRT72 KRT73 KSR1 LACC1 LACTB LAG3 LAIR1 LAMA5 LAMTOR5 LAPTM5 LARP1B LARP4 LAYN LBH LDAF1 LDHA LDLR LDLRAP1 LEF1 LEPROTL1 LGALS14 LGALSL LGMN LGR4 LGR6 LHFPL6 LIAT1 LIF LILRB2 LIMA1 LINC02798 LINGO3 LMAN1 LMCD1 LMNB2 LMO2 LMTK3 LOC102724428 LOC128125822 LOC728743 LONRF1 LPAR5 LPAR6 LPCAT2 LPCAT3 LPL LRFN4 LRG1 LRP1 LRP12 LRP8 LRRC2 LRRC20 LRRC32 LRRC37B LRRC42 LRRC7 LRRIQ3 LRRK1 LRRK2 LRRN3 LSM2 LTA LTBP2 LXN LY6G5C LY9 LYL1 LYRM4 LYRM9 LYZ MAD1L1 MAD2L2 MAF MAFF MAFG MAGI2 MAGOHB MAK MAK16 MAMDC4 MAML2 MAML3 MAMLD1 MAN1C1 MANBA MANF MAOA MAP1LC3A MAP2K6 MAP3K1 MAP3K8 MAP4K5 MAP7D1 MAPK11 MAPK6 MAPKAPK3 MARCHF1 MARCHF8 MARCKSL1 MARS1 MATCAP1 MATN2 MB21D2 MBLAC2 MBNL3 MBP MCEMP1 MCM10 MCM2 MCM4 MCM6 MCOLN3 MCRIP2 MCUB MDK ME3 MECR MED27 MEGF6 MEGF9 MELK MEOX1 METRN METTL1 MEX3A MFGE8 MFSD2A MFSD2B MGAT3 MGAT4A MGAT5B MIEF2 MIF MIMS2 MINDY1 MINK1 MIX23 MKX MLC1 MLLT11 MLLT3 MMAB MMD MME MMP1 MMP14 MMP19 MMP24 MMP28 MMP7 MMRN1 MN1 MNDA MOK MORN2 MORN3 MPDU1 MPEG1 MPHOSPH6 MPIG6B MPO MPP7 MPV17L2 MPZL2 MRC1 MRC2 MRFAP1L2 MRPL12 MRPL13 MRPL14 MRPL15 MRPL24 MRPL27 MRPL28 MRPL3 MRPL4 MRPL47 MRPL52 MRPS7 MRRF MRTFA MRTO4 MS4A1 MSC MSMO1 MSR1 MT1E MT1F MT1G MT1H MT1X MT2A MT3 MTERF4 MTFP1 MTFR2 MTHFD1 MTHFD1L MTHFD2 MTMR2 MTSS1 MTUS1 MVK MX2 MXD4 MXRA8 MYB MYBL1 MYBL2 MYCL MYDGF MYL6B MYLIP MYO16 MYO19 MYO1B MYO1F MYOF MYOM1 MZB1 N4BP3 NAA10 NAA15 NAAA NAB1 NABP1 NABP2 NACAD NAMPT NANP NANS NAPSA NATD1 NAV2 NBPF15 NBPF20 NCAPG NCAPH NCCRP1 NCF2 NCR3LG1 NCS1 NDFIP2 NDRG2 NDUFAB1 NDUFAF1 NEDD9 NEFL NELL2 NET1 NETO2 NEURL1 NEURL3 NEXMIF NF1 NFAT5 NFE2L3 NFIA NFIL3 NFKB1 NFKB2 NFKBIA NFKBIB NFKBID NFKBIE NFKBIZ NHERF1 NHLRC4 NHP2 NHS NHSL2 NHSL3 NID1 NINJ1 NIP7 NIPAL4 NLN NLRC3 NLRP1 NLRP3 NMB NME1 NMT2 NOC2L NOC4L NOCT NOD2 NOG NOL10 NOL3 NOL4L NOLC1 NOP16 NOP58 NOSIP NOTCH2NLC NPAS2 NPM3 NPR3 NPTXR NPW NR1D1 NR3C2 NR4A1 NR4A2 NR6A1 NRARP NRCAM NRSN2 NSG1 NT5DC2 NT5E NTN4 NTNG2 NTRK1 NUAK2 NUDCD1 NUDT13 NUDT7 NUDT8 NUMA1 NUMBL NUP188 NUP62 NUTF2 NUTM2D NXT1 OBSCN OCM ODC1 OIP5 OLFM2 OPLAH OPN3 OPRL1 OR4D1 ORAI3 ORC1 ORC6 OSBPL5 OSCAR OSM OTUB2 OTUD1 OTUD6B OTULINL P2RX5 P2RX7 P2RY10 P2RY14 P2RY8 P4HA2 PACS1 PACSIN1 PACSIN3 PADI2 PAFAH2 PAG1 PAICS PAIP2B PAK1IP1 PALM2AKAP2 PANX2 PAQR8 PARP15 PARVB PASK PBX1 PBX4 PBXIP1 PCBP3 PCDH1 PCK2 PCMTD1 PCMTD2 PCNX2 PCOLCE PCSK5 PCYOX1 PDCD1 PDCD2L PDCD5 PDE2A PDE4DIP PDE7A PDE7B PDF PDGFA PDGFB PDGFD PDIA5 PDIA6 PDK2 PDSS1 PDZD2 PEG10 PELI1 PES1 PFAS PFDN2 PFDN6 PFKFB2 PFKP PGAM1 PGAM4 PGK1 PHB1 PHF20L1 PHGDH PHKA1 PHLDA1 PHLDA2 PHLDB1 PHLDB2 PHPT1 PI16 PIGW PIK3CG PIM2 PIM3 PINK1 PIR PITPNC1 PITRM1 PIWIL4 PKIB PKM PKMYT1 PKN3 PLA2G4C PLA2G7 PLAAT5 PLAG1 PLAGL2 PLAT PLAU PLAUR PLBD1 PLCD1 PLCG1 PLCH2 PLCL2 PLEKHB1 PLEKHG2 PLEKHG3 PLEKHN1 PLIN2 PLK2 PLLP PLOD1 PLPP1 PLPP6 PLPPR2 PLTP PLXDC2 PLXNB1 PLXND1 PMAIP1 PMF1 PMM2 PNO1 PNPLA7 PNPT1 POC1A POGLUT2 POLD2 POLE2 POLR1C POLR1G POLR2H POLR3G POMP POP1 POP7 POU2AF1 POU3F1 POU6F1 PPA1 PPARG PPIF PPIH PPIL1 PPP1R14B PPP1R15A PPP1R3E PPP5C PPTC7 PRDM1 PRDX1 PRDX3 PRDX4 PRKACB PRKG2 PRKN PRMT1 PRMT5 PROB1 PROCR PRPF40B PRR12 PRR22 PRR7 PRRT1 PRSS21 PRSS23 PRSS35 PRX PSAT1 PSEN2 PSMA1 PSMA3 PSMA5 PSMA6 PSMA7 PSMB2 PSMB3 PSMB5 PSMB6 PSMC1 PSMC3 PSMC3IP PSMC4 PSMD1 PSMD11 PSMD12 PSMD13 PSMD14 PSMD3 PSMD6 PSMD7 PSMD8 PSME2 PSME3 PSPH PTCH1 PTGDR2 PTGER2 PTGER4 PTGFRN PTGIR PTGR3 PTPN4 PTPN7 PTPRO PTRH1 PTS PUM3 PUS1 PUS7 PVR PXDC1 PXMP4 PXN PYCARD PYCR1 PYCR3 PYHIN1 PYROXD2 QRICH2 QTRT1 RAB11FIP1 RAB19 RAB37 RAB3A RAB7B RABGGTB RAC3 RAD51 RAD51AP1 RAD54L RAG1 RALB RALGPS2 RAN RANBP1 RAP1GAP2 RAPH1 RASA3 RASAL1 RASGEF1A RASGRF2 RASGRP2 RASGRP3 RASGRP4 RASL11A RASSF3 RASSF6 RBBP8 RBKS RBL2 RBM19 RBM3 RBM43 RCAN2 RCAN3 RCBTB2 RCC1 RCL1 RCN1 RCSD1 RDX REL RELB REM2 REN REPS2 RETREG1 RFC4 RFX5 RFXAP RGCC RGL1 RGL4 RGMB RGS1 RGS16 RGS18 RGS5 RGS9 RHBDD3 RHEBL1 RHOB RHPN2 RIMBP3 RIMKLA RIN3 RIOK1 RIPK2 RIPOR2 RNASE6 RNASEL RNASET2 RNF144B RNF166 RNF175 RNF19A RNF207 RNF208 RNF44 ROMO1 RPF2 RPL22L1 RPL26L1 RPL39L RPP40 RPS6KL1 RRAD RRAS2 RRM2 RRP1 RRP12 RRP9 RRS1 RTN2 RTN4R RTN4RL1 RTP5 RUSC2 RUVBL1 RUVBL2 RWDD2A S100A4 S100B S1PR4 S1PR5 SACK1F SACK1G SALL2 SAMD10 SAMD3 SAMD4A SAP30 SAPCD2 SARAF SARS2 SBK1 SCARB1 SCARF2 SCCPDH SCD SCD5 SCFD2 SCGB3A1 SCML2 SCML4 SCNN1A SDC4 SDK1 SDK2 SEC11C SEC61A2 SECTM1 SEH1L SELENOI SELPLG SEMA3G SEMA4C SEMA6C SEMA7A SENP7 SEPTIN3 SEPTIN4 SEPTIN8 SEPTIN9 SERINC5 SERPINA1 SERPINB2 SERPINE1 SERPINE2 SERPINF1 SERPINI1 SESN2 SETBP1 SETD1B SFPQ SFRP5 SFXN2 SFXN4 SGCD SGK1 SGO1 SGPP2 SGSM1 SH2D1B SH2D2A SH2D3C SH2D4A SH3BGRL SH3RF3 SHCBP1 SHF SHISA2 SHISA5 SHISAL2A SHMT2 SHTN1 SIAH2 SIAH3 SIDT1 SIGIRR SKA3 SLAMF6 SLC11A2 SLC14A1 SLC16A1 SLC16A10 SLC16A11 SLC16A13 SLC16A2 SLC16A3 SLC16A5 SLC16A9 SLC17A9 SLC18B1 SLC19A1 SLC19A2 SLC1A3 SLC1A5 SLC22A17 SLC22A23 SLC25A10 SLC25A19 SLC25A20 SLC25A22 SLC25A33 SLC25A39 SLC25A42 SLC25A43 SLC25A45 SLC25A5 SLC27A2 SLC27A3 SLC27A4 SLC29A1 SLC2A14 SLC2A6 SLC30A1 SLC35B1 SLC35D4 SLC35E2B SLC35F2 SLC37A2 SLC37A3 SLC38A5 SLC39A14 SLC3A2 SLC40A1 SLC41A2 SLC43A3 SLC44A5 SLC46A3 SLC4A4 SLC5A6 SLC60A1 SLC67A1 SLC6A9 SLC7A1 SLC7A5 SLC7A8 SLC8A1 SLC8B1 SLC9A9 SLCO4A1 SLFN5 SLIRP SLX9 SMAD1 SMAGP SMAP2 SMIM10L2A SMIM14 SMIM35 SMKR1 SMOX SMPD2 SMTN SNAI3 SNED1 SNPH SNRK SNRNP25 SNRNP70 SNRPA SNRPA1 SNRPB SNRPD1 SNRPG SNX10 SNX11 SNX18 SNX9 SOCS1 SOCS3 SORL1 SOWAHD SOX8 SPACA9 SPAG1 SPATS2L SPHK1 SPI1 SPINT2 SPIRE1 SPN SPNS3 SPOCK2 SPON1 SPP1 SPPL2A SPR SPRY4 SPTAN1 SPTBN1 SPTBN5 SQLE SQSTM1 SRA1 SREBF1 SREBF2 SRF SRGAP2 SRGAP2B SRGAP3 SRGN SRM SRRT SRSF1 SRSF2 SRSF3 SRSF6 SRSF7 SRXN1 SSBP2 SSTR3 ST3GAL6 ST6GALNAC1 ST6GALNAC2 STAB1 STAG3 STAP2 STARD4 STAT3 STIP1 STK32C STK38 STMN3 STOML2 STOX1 STRIP2 STX11 STX1A SULF2 SULT1B1 SUN2 SUSD3 SUSD4 SUV39H2 SYN2 SYNE1 SYNGR2 SYNGR3 SYNM SYNPO2 SYP SYTL1 TAF4B TAFA1 TAFA2 TAL1 TALDO1 TANK TAP1 TARS1 TBC1D10C TBC1D4 TBKBP1 TBL3 TBX21 TBXA2R TC2N TCEA3 TCEAL2 TCEAL8 TCEAL9 TCF4 TCF7 TCP1 TCP11L2 TEAD3 TECPR1 TEDC2 TENM1 TESC TET1 TEX19 TEX30 TFDP2 TFE3 TFRC TGFA TGFBI TGFBR2 TGM2 THBD THBS1 THEMIS2 THOC6 THOP1 THRA TICRR TIFAB TIMELESS TIMM13 TIMM17A TIMM23 TIMM23B TIMM44 TIMM50 TIMM8A TIMP2 TIMP3 TIPE2 TIPIN TJP3 TK1 TKTL1 TLCD1 TLCD3A TLE4 TLE5 TLR1 TLR3 TLR5 TLR8 TM2D3 TM4SF1 TMC8 TMCC3 TMEM107 TMEM116 TMEM120A TMEM120B TMEM123 TMEM132E TMEM135 TMEM147 TMEM150C TMEM154 TMEM169 TMEM176A TMEM176B TMEM187 TMEM200A TMEM204 TMEM208 TMEM217 TMEM229B TMEM245 TMEM272 TMEM273 TMEM45B TMEM63A TMEM64 TMEM71 TMEM80 TMEM86A TMEM88 TMEM91 TMEM97 TMIE TMIGD2 TMPRSS13 TMPRSS3 TMPRSS6 TMT1A TMX4 TNF TNFAIP3 TNFRSF12A TNFRSF18 TNFRSF4 TNFRSF8 TNFRSF9 TNFSF11 TNFSF13B TNFSF14 TNFSF9 TNIK TNIP2 TNIP3 TNNT3 TNRC6C TNS4 TNXB TOB1 TOE1 TOM1L2 TOMM22 TOMM40 TOMM40L TONSL TOX2 TP53I11 TP53INP2 TPBGL TPCN1 TPI1 TPM2 TPM4 TPRG1 TPST1 TRA2B TRAF3IP3 TRAF4 TRAM2 TRANK1 TRAP1 TREM1 TREML2 TREX2 TRIB1 TRIB2 TRIB3 TRIM2 TRIM9 TRIP13 TRIQK TRMT1 TRPV1 TRPV3 TSC22D1 TSHZ1 TSPAN14 TSPAN17 TSPAN18 TSPAN2 TSPAN32 TSR1 TSSK6 TTC16 TTC27 TTC28 TTC7B TTC9 TTK TTN TTYH2 TUBA1B TUBA1C TUBB TUBB2A TUBB4B TUBG1 TUFM TWIST1 TXN TXNDC5 TXNRD1 TYMP TYMS TYRO3 TYROBP UBB UBE2C UBE2S UBE2T UBXN11 UBXN8 UCHL3 UCK2 UHRF1 ULBP1 ULBP2 UNC45B UNC5CL UQCC2 UQCC4 UQCRQ URB2 USP49 USP53 UTP11 UTP15 UTP20 UTP4 UTP6 UTRN VARS1 VCP VDAC1 VDR VEGFA VIPR1 VLDLR VMO1 VNN2 VSIG1 VSIG10L VSIR VWCE WARS1 WDFY3 WDFY4 WDR12 WDR18 WDR4 WDR43 WDR46 WDR77 WDR86 WIPI1 WNK2 WNT1 WNT5A WNT5B WNT7A XPO1 XPO5 XPOT XRCC2 XYLB XYLT1 YARS1 YBX3 YIF1A YPEL1 YPEL2 YPEL3 YPEL4 YRDC YWHAE YWHAG YWHAQ ZACN ZBED11 ZBED2 ZBED8 ZBP1 ZBTB18 ZBTB20 ZBTB32 ZC3H12A ZC3H12B ZC3H12D ZC3H6 ZC3HAV1L ZCCHC18 ZDHHC16 ZDHHC18 ZFHX2 ZFP14 ZFP36L2 ZFP69B ZFP92 ZKSCAN3 ZMAT1 ZMYM1 ZNF165 ZNF185 ZNF224 ZNF267 ZNF276 ZNF33B ZNF350 ZNF362 ZNF366 ZNF396 ZNF415 ZNF425 ZNF429 ZNF439 ZNF44 ZNF467 ZNF491 ZNF521 ZNF540 ZNF550 ZNF554 ZNF563 ZNF593 ZNF606 ZNF610 ZNF618 ZNF683 ZNF69 ZNF704 ZNF711 ZNF75D ZNF763 ZNF792 ZNF823 ZNF831 ZNF862 ZNG1A ZNRD2 ZNRF1 ZNRF3 ZSWIM5 ZWINT
Column: mmc2.xlsx-Activated_TB-PE_vs_Unstimulated-gene_id

Genes (2290): A2M A4GALT AASS ABCA1 ABCA7 ABCB1 ABCF2 ABCG1 ABHD14B ABLIM1 ABTB1 ABTB2 ABTB3 ACACA ACACB ACADVL ACBD4 ACE ACER2 ACKR3 ACOT4 ACOT7 ACSL6 ACTG1 ACTN1 ACTR3C ACTRT3 ACVR2B ADA2 ADAM15 ADAM19 ADAM22 ADAM23 ADAMDEC1 ADAMTS10 ADAMTS6 ADAT2 ADCY3 ADCY7 ADD2 ADD3 ADGRA3 ADGRE1 ADGRG5 ADM2 ADO ADRB2 ADRM1 AFAP1L1 AFAP1L2 AFF3 AFMID AGAP1 AGO4 AHCY AHNAK AHR AHSA1 AIF1L AIFM2 AIM2 AIMP2 AK2 AK4 AK5 AK6 AKAP6 AKAP7 AKNA AKR1A1 ALDH1A2 ALDH2 ALDH6A1 ALDH7A1 ALS2CL ALYREF AMD1 AMIGO1 AMOT AMY2B ANK1 ANKH ANKRD13B ANKRD22 ANKRD34A ANKRD37 ANKRD55 ANTKMT ANXA2R AOAH AOC1 AP1S3 APBA2 APBB1IP APOBR APOL4 APOO AQP3 AQP9 AREG ARHGAP12 ARHGAP15 ARHGAP21 ARHGAP31 ARHGAP39 ARHGAP45 ARHGAP9 ARHGDIB ARHGEF11 ARHGEF18 ARHGEF3 ARHGEF4 ARHGEF9 ARID5A ARID5B ARL11 ARMC6 ARNT2 ARPC5L ARRDC2 ARSB ASB13 ASB2 ASCL2 ASIC1 ASPHD2 ASPNAT ASRGL1 ATAD3A ATAD3B ATAD5 ATF3 ATF4 ATF5 ATG9B ATL1 ATM ATN1 ATOSA ATP10A ATP12A ATP1B3 ATP2A2 ATP5MC1 ATP6V0A2 ATP6V0B ATP8A2 ATP8B2 ATXN7L1 AUH AURKA AVEN AVIL AVPI1 AXIN2 AXL AZIN2 B3GALT2 B3GALT4 B3GNT5 B3GNT8 B4GALNT4 B4GALT2 B4GALT5 B4GAT1 B9D1 BACE1 BAIAP2L1 BAIAP3 BANF1 BATF BATF3 BAZ2B BBS2 BCAS3 BCAT1 BCL11B BCL2L1 BCL2L14 BCL3 BCL9L BCS1L BEND3 BEND5 BEX3 BHLHE40 BICDL1 BIN2 BIRC5 BLK BLM BLTP3B BMF BMPR2 BNIP1 BNIP5 BOLA3 BOP1 BRIX1 BRSK1 BSCL2 BTBD19 BTBD2 BTBD8 BTD BTK BTN2A2 BTN3A1 BTN3A2 BTN3A3 BUB1B BYSL C11orf21 C12orf42 C13orf46 C14orf132 C15orf62 C16orf54 C16orf86 C17orf107 C17orf58 C1QBP C1QTNF1 C1orf115 C1orf162 C1orf21 C1orf216 C21orf58 C2CD4A C2orf15 C3 C3AR1 C3orf18 C4orf46 C5 CA11 CA5B CABLES1 CACHD1 CACNA1I CAD CALCOCO1 CALCRL CALD1 CALHM2 CALR CAMK2D CAMK2G CAMK4 CAMSAP3 CAPN5 CAPS CARD6 CARF CARHSP1 CARS1 CASKIN2 CASZ1 CATSPERB CAVIN3 CBLN3 CBX4 CCDC102B CCDC121 CCDC124 CCDC146 CCDC15 CCDC167 CCDC6 CCDC66 CCDC86 CCDC88A CCL17 CCL2 CCL20 CCL24 CCL3 CCL3L1 CCL4 CCL4L2 CCL5 CCM2 CCNB1 CCND2 CCNE1 CCNI2 CCR8 CCR9 CCRL2 CCT2 CCT3 CCT5 CCT6A CCT7 CCT8 CD101 CD109 CD14 CD160 CD180 CD1C CD1E CD200 CD207 CD27 CD274 CD300LB CD320 CD34 CD36 CD38 CD3G CD4 CD40LG CD48 CD52 CD63 CD69 CD7 CD70 CD79A CD80 CD93 CDC14B CDC20 CDC25A CDC25B CDC42BPG CDC45 CDC6 CDCA5 CDH1 CDH23 CDHR1 CDHR3 CDK2 CDK2AP1 CDK4 CDK5R1 CDK6 CDKN1A CDKN2B CDKN2C CDKN2D CDNF CDS1 CDT1 CEBPA CEBPB CEBPE CELA1 CELSR1 CELSR2 CELSR3 CEND1 CENPF CENPK CENPM CENPN CENPU CENPV CENPW CEP112 CEP126 CEP128 CEP170B CEP55 CEP68 CES4A CFAP44 CFAP95 CFH CFLAR CFP CGAS CHAC1 CHAC2 CHAF1B CHCHD6 CHDH CHEK1 CHI3L1 CHI3L2 CHKA CHLSN CHMP7 CHORDC1 CHPF CHRNA5 CHRNA6 CHST15 CHSY1 CIAO2B CIB2 CILP2 CIMAP1B CIP2A CISD3 CISH CITED2 CKAP2L CKB CKS2 CLC CLDN1 CLDN7 CLEC10A CLEC5A CLEC7A CLHC1 CLIC1 CLIC3 CLIC6 CLMB CLN3 CLN6 CLPB CLSPN CLU CLUH CMKLR1 CMSS1 CMTM4 CNIH2 CNKSR3 CNN2 CNNM3 CNPY4 CNTRL COA7 COL27A1 COL5A3 COL6A3 COL9A2 COLEC12 COMTD1 COPRS COPZ2 CORO1C COX17 CPA3 CPA5 CPAMD8 CPNE7 CPVL CPXM1 CR1 CR2 CRELD2 CREM CRHBP CRIP1 CRIP2 CRISPLD2 CROT CRTAM CRTAP CRTC1 CSF1 CSF1R CSF2 CSGALNACT1 CSRNP1 CST3 CSTA CSTF2 CTDSP2 CTH CTLA4 CTNNAL1 CTNS CTPS1 CTSF CTSK CTSL CTSO CTTN CTU2 CTXN1 CUL4B CX3CR1 CXCL10 CXCL13 CXCL16 CXCL5 CXCL8 CXCR2 CXCR3 CYB561D2 CYB5A CYBB CYBRD1 CYC1 CYCS CYP1A1 CYP27A1 CYP27B1 CYP2S1 CYP4V2 CYP51A1 CYP7B1 CYSLTR2 CYSTM1 CYTH4 CYTIP DAB1 DACH1 DACT3 DAGLB DBN1 DBP DCAF13 DCHS1 DCPS DCSTAMP DCTPP1 DCUN1D5 DDHD1 DDIAS DDIT4 DDX10 DDX21 DDX39A DENND6B DEPDC7 DEPTOR DESI1 DGAT2 DGKZ DHCR24 DHCR7 DHRS7B DIP2C DISC1 DKK3 DLC1 DLEC1 DLG2 DLK2 DLL4 DMD DNA2 DNAH6 DNAI4 DNAJA1 DNAJB11 DNAJC18 DNAJC2 DNAJC4 DNAJC6 DNASE1 DNM3 DOCK3 DOCK6 DOHH DONSON DPCD DPEP2 DPH2 DPM2 DPP3 DPYD DPYSL2 DPYSL3 DPYSL4 DRAM1 DRC2 DRC9 DSC1 DSC2 DSCC1 DSG2 DTL DTX1 DTX4 DTYMK DUSP10 DUSP19 DUSP2 DUSP4 DUSP5 DUSP6 DUSP7 DUSP8 DYNC2H1 DYNC2I2 DYNLT1 DYRK1B DYRK2 E2F1 E2F2 E2F7 EBNA1BP2 ECHDC3 ECRG4 EDAR EEA1 EED EEF1A2 EEF1AKMT3 EEF1AKMT4 EEF1E1 EEPD1 EFEMP2 EFHC2 EFNA1 EGR1 EGR2 EGR3 EGR4 EIF2B3 EIF2S2 EIF4EBP1 EIF4G3 EIF5A EIF5AL1 EIF6 ELAPOR1 ELL2 ELOVL6 ELOVL7 EMILIN1 EML2 EMP1 ENO1 ENPP5 EPAS1 EPB41 EPB41L3 EPHA1 EPHA4 EPHB3 EPHB6 EPHX2 EPOP EPPK1 ERBB3 ERG ERMN ERMP1 ERN1 ERP27 ERRFI1 ERVH48-1 ESM1 ESPL1 ESPN ETF1 ETFA ETV7 EVI5 EXO1 EXOSC4 EXOSC8 EZH2 F12 FABP4 FABP5 FADS3 FAH FAIM FAM110C FAM111A FAM111B FAM117B FAM167A FAM20A FAM20C FAM227B FAM241A FAM78A FAM89A FAM8A1 FARSA FARSB FAS FASN FBF1 FBLN5 FBN1 FBP1 FBXL16 FBXL6 FBXO15 FBXO32 FBXO6 FCER1A FCER2 FCGR2A FCGRT FCMR FCN1 FCRL6 FDXACB1 FEN1 FEZ1 FGD3 FGF9 FGFBP2 FGFR4 FGL2 FHIT FITM2 FJX1 FKBP1C FKBP4 FLOT1 FLT1 FLT3 FMO5 FN3K FNBP1L FOS FOSB FOSL1 FOSL2 FOXJ1 FOXM1 FOXP4 FPGS FPR3 FRAT1 FRAT2 FRMD4B FRMPD3 FRY FSBP FSD1 FST FSTL3 FTL FUBP1 FUOM FURIN FUS FXYD7 FYB1 FZD1 FZD2 G6PD GAB1 GAB2 GABPB1 GADD45G GAL3ST4 GALE GALNT12 GALR2 GAPDH GAPT GAR1 GARRE1 GART GAS2L1 GAS7 GATA2 GATA6 GBGT1 GBP3 GBP5 GBP6 GCK GCLM GCSAML GDF7 GDPD1 GDPD5 GEM GFI1 GFUS GIMAP1 GIMAP2 GIMAP4 GIMAP5 GIMAP6 GIMAP7 GIMAP8 GINS1 GINS2 GINS3 GJB2 GJB6 GK GLA GLB1L2 GLDC GLG1 GLIPR1 GLIPR1L2 GLIS2 GLIS3 GLRX3 GMNN GMPPB GNA15 GNAO1 GNG7 GNG8 GNGT2 GNL2 GNL3 GNPDA1 GOLGA7B GOLM1 GOT1 GP5 GPA33 GPAT2 GPATCH4 GPC1 GPC4 GPR137 GPR141 GPR146 GPR15 GPR150 GPR171 GPR25 GPR35 GPR84 GPRASP1 GPRASP2 GPRIN1 GPS2 GPSM3 GPT2 GRAMD1B GRAMD1C GRAP GREM1 GRPEL1 GSN GSTM2 GSTM4 GSTO2 GSTP1 GTF2H2 GTF3C6 GTPBP4 GYPC GZMB GZMH H1-2 H2AC11 H2AC6 H2BC5 HACD4 HAS3 HASPIN HAVCR1 HAVCR2 HBEGF HCAR2 HCN2 HDX HEATR5B HECW2 HELLS HEMGN HERC3 HERPUD1 HES6 HFE HIC1 HIF1A HIGD1A HILPDA HIVEP1 HK2 HKDC1 HLA-DMA HLA-DMB HLA-DOA HLA-DPA1 HLA-DPB1 HLA-DQB2 HLA-DRB1 HLA-DRB5 HLA-E HLX HMBS HMGB3 HMGCS1 HMGN5 HMMR HMOX1 HNRNPAB HOMER1 HOMER2 HOOK2 HOXB9 HPCAL4 HPDL HRAS HRH1 HRH2 HRH4 HSD17B11 HSF5 HSP90AA1 HSP90AB1 HSPA14 HSPA1B HSPA2 HSPA6 HSPA9 HSPB1 HSPBP1 HSPD1 HSPE1 HSPH1 HUWE1 HVCN1 HYAL2 HYKK HYOU1 IARS1 ICAM1 ICOS ID2 ID3 IDH3A IDI1 IER3 IER5 IFI35 IFIT1 IFIT2 IFNG IFNLR1 IFRD2 IFT172 IFT56 IFTAP IGFBP3 IGSF3 IGSF9B IKZF4 IL10 IL10RA IL11RA IL12RB2 IL13 IL13RA1 IL15RA IL16 IL17A IL17F IL17RA IL17RB IL17RE IL18R1 IL18RAP IL1A IL1B IL1R1 IL1R2 IL1RN IL21 IL22 IL23R IL26 IL2RA IL2RB IL3 IL31 IL33R IL3RA IL4 IL4I1 IL4R IL5 IL7 IL7R IL9 IL9R ILDR2 ILF2 IMPDH2 INHBA INPP4A IPCEF1 IQSEC1 IRAG2 IRAK1 IRAK2 IRF4 IRF5 IRF6 IRF8 IRGQ IRS2 ISM1 ISOC2 ITGA2 ITGA5 ITGA6 ITGB2 ITGB3 ITGB5 ITGB7 ITM2B ITPKB ITPRIPL1 IZUMO4 JAG2 JDP2 JMJD7-PLA2G4B JSRP1 JUNB JUP KALRN KBTBD3 KBTBD8 KCNC3 KCNH4 KCNK13 KCNK5 KCNMB4 KCNN4 KCNQ1 KCTD7 KIAA0825 KIAA1549 KIF19 KIF1A KIF2C KIFC1 KIFC3 KIRREL2 KISS1R KIT KLC2 KLF10 KLF2 KLF3 KLF4 KLF5 KLHDC1 KLHL22 KLHL24 KLHL3 KLHL32 KLHL34 KLHL5 KLRB1 KLRF1 KLRG1 KMO KPNA2 KPTN KRT1 KRT2 KRT72 KRT73 KSR1 LACC1 LACTB LAG3 LAIR1 LAMA5 LAMTOR5 LAPTM5 LARP1B LARP4 LAYN LBH LDAF1 LDHA LDLR LDLRAP1 LEF1 LEPROTL1 LGALS14 LGALSL LGMN LGR4 LGR6 LHFPL6 LIAT1 LIF LILRB2 LIMA1 LINC02798 LINGO3 LMAN1 LMCD1 LMNB2 LMO2 LMTK3 LONRF1 LPAR5 LPAR6 LPCAT2 LPCAT3 LPL LRFN4 LRG1 LRP1 LRP12 LRP8 LRRC2 LRRC20 LRRC32 LRRC37B LRRC42 LRRC7 LRRIQ3 LRRK1 LRRK2 LRRN3 LSM2 LTA LTBP2 LXN LY6G5C LY9 LYL1 LYRM4 LYRM9 LYZ MAD1L1 MAD2L2 MAF MAFF MAFG MAGI2 MAGOHB MAK MAK16 MAMDC4 MAML2 MAML3 MAMLD1 MAN1C1 MANBA MANF MAOA MAP1LC3A MAP2K6 MAP3K1 MAP3K8 MAP4K5 MAP7D1 MAPK11 MAPK6 MAPKAPK3 MARCHF1 MARCHF8 MARCKSL1 MATCAP1 MATN2 MB21D2 MBLAC2 MBNL3 MBP MCEMP1 MCM10 MCM2 MCM4 MCM6 MCOLN3 MCRIP2 MCUB MDK ME3 MECR MED27 MEGF6 MEGF9 MELK MEOX1 METRN METTL1 MEX3A MFGE8 MFSD2A MFSD2B MGAT3 MGAT4A MGAT5B MIEF2 MIF MIMS2 MINDY1 MINK1 MIX23 MKX MLC1 MLLT11 MLLT3 MMAB MMD MME MMP1 MMP14 MMP19 MMP24 MMP28 MMP7 MMRN1 MN1 MNDA MOK MORN2 MORN3 MPDU1 MPEG1 MPHOSPH6 MPIG6B MPO MPP7 MPV17L2 MPZL2 MRC1 MRC2 MRPL12 MRPL13 MRPL14 MRPL15 MRPL24 MRPL27 MRPL28 MRPL3 MRPL4 MRPL47 MRPL52 MRPS7 MRRF MRTFA MRTO4 MS4A1 MSC MSMO1 MSR1 MT1E MT1F MT1G MT1H MT1X MT2A MT3 MTERF4 MTFP1 MTFR2 MTHFD1 MTHFD1L MTHFD2 MTMR2 MTSS1 MTUS1 MVK MX2 MXD4 MXRA8 MYB MYBL1 MYBL2 MYCL MYDGF MYL6B MYLIP MYO16 MYO19 MYO1B MYO1F MYOF MYOM1 MZB1 N4BP3 NAA10 NAA15 NAAA NAB1 NABP1 NABP2 NACAD NAMPT NANP NANS NAPSA NATD1 NAV2 NBPF15 NBPF20 NCAPG NCAPH NCCRP1 NCF2 NCR3LG1 NCS1 NDFIP2 NDRG2 NDUFAB1 NDUFAF1 NEDD9 NEFL NELL2 NET1 NETO2 NEURL1 NEURL3 NEXMIF NF1 NFAT5 NFE2L3 NFIA NFIL3 NFKB1 NFKB2 NFKBIA NFKBIB NFKBID NFKBIE NFKBIZ NHERF1 NHLRC4 NHP2 NHS NHSL2 NHSL3 NID1 NINJ1 NIP7 NIPAL4 NLN NLRC3 NLRP1 NLRP3 NMB NME1 NMT2 NOC2L NOC4L NOCT NOD2 NOG NOL10 NOL3 NOL4L NOLC1 NOP16 NOP58 NOSIP NOTCH2NLC NPAS2 NPM3 NPR3 NPTXR NPW NR1D1 NR3C2 NR4A1 NR4A2 NR6A1 NRARP NRCAM NRSN2 NSG1 NT5DC2 NT5E NTN4 NTNG2 NTRK1 NUAK2 NUDCD1 NUDT13 NUDT7 NUDT8 NUMA1 NUMBL NUP188 NUP62 NUTF2 NUTM2D NXT1 OBSCN OCM ODC1 OIP5 OLFM2 OPLAH OPN3 OPRL1 OR4D1 ORAI3 ORC1 ORC6 OSBPL5 OSCAR OSM OTUB2 OTUD1 OTUD6B OTULINL P2RX5 P2RX7 P2RY10 P2RY14 P2RY8 P4HA2 PACS1 PACSIN1 PACSIN3 PADI2 PAFAH2 PAG1 PAICS PAIP2B PAK1IP1 PALM2AKAP2 PANX2 PAQR8 PARP15 PARVB PASK PBX1 PBX4 PBXIP1 PCBP3 PCDH1 PCK2 PCMTD1 PCMTD2 PCNX2 PCOLCE PCSK5 PCYOX1 PDCD1 PDCD2L PDCD5 PDE2A PDE4DIP PDE7A PDE7B PDF PDGFA PDGFB PDGFD PDIA5 PDIA6 PDK2 PDSS1 PDZD2 PEG10 PELI1 PES1 PFAS PFDN2 PFDN6 PFKFB2 PFKP PGAM1 PGAM4 PGK1 PHB1 PHF20L1 PHGDH PHKA1 PHLDA1 PHLDA2 PHLDB1 PHLDB2 PHPT1 PI16 PIGW PIK3CG PIM2 PIM3 PINK1 PIR PITPNC1 PITRM1 PIWIL4 PKIB PKM PKMYT1 PKN3 PLA2G4C PLA2G7 PLAAT5 PLAG1 PLAGL2 PLAT PLAU PLAUR PLBD1 PLCD1 PLCG1 PLCH2 PLCL2 PLEKHB1 PLEKHG2 PLEKHG3 PLEKHN1 PLIN2 PLK2 PLLP PLOD1 PLPP1 PLPP6 PLPPR2 PLTP PLXDC2 PLXNB1 PLXND1 PMAIP1 PMF1 PMM2 PNO1 PNPLA7 PNPT1 POC1A POGLUT2 POLD2 POLE2 POLR1C POLR1G POLR2H POLR3G POMP POP1 POP7 POU2AF1 POU3F1 POU6F1 PPA1 PPARG PPIF PPIH PPIL1 PPP1R14B PPP1R15A PPP1R3E PPP5C PPTC7 PRDM1 PRDX1 PRDX3 PRDX4 PRKACB PRKG2 PRKN PRMT1 PRMT5 PROB1 PROCR PRPF40B PRR12 PRR22 PRR7 PRRC2B PRRT1 PRSS21 PRSS23 PRSS35 PRX PSAT1 PSEN2 PSMA1 PSMA3 PSMA5 PSMA6 PSMA7 PSMB2 PSMB3 PSMB5 PSMB6 PSMC1 PSMC3 PSMC3IP PSMC4 PSMD1 PSMD11 PSMD12 PSMD13 PSMD14 PSMD3 PSMD6 PSMD7 PSMD8 PSME2 PSME3 PSPH PTCH1 PTGDR2 PTGER2 PTGER4 PTGFRN PTGIR PTGR3 PTPN4 PTPN7 PTPRO PTRH1 PTS PUM3 PUS1 PUS7 PVR PXDC1 PXMP4 PXN PYCARD PYCR1 PYCR3 PYHIN1 PYROXD2 QRICH2 QTRT1 RAB11FIP1 RAB19 RAB37 RAB3A RAB7B RABGGTB RAC3 RAD51 RAD51AP1 RAD54L RAG1 RALB RALGPS2 RAN RANBP1 RAP1GAP2 RAPH1 RASA3 RASAL1 RASGEF1A RASGRF2 RASGRP2 RASGRP3 RASGRP4 RASL11A RASSF3 RASSF6 RBBP8 RBKS RBL2 RBM19 RBM3 RBM43 RCAN2 RCAN3 RCBTB2 RCC1 RCL1 RCN1 RCSD1 RDX REL RELB REM2 REN REPS2 RETREG1 RFC4 RFX5 RFXAP RGCC RGL1 RGL4 RGMB RGS1 RGS16 RGS18 RGS5 RGS9 RHBDD3 RHEBL1 RHOB RHPN2 RIMBP3 RIMKLA RIN3 RIOK1 RIPK2 RIPOR2 RNASE6 RNASEL RNASET2 RNF144B RNF166 RNF175 RNF19A RNF207 RNF208 RNF44 ROMO1 RPF2 RPL22L1 RPL26L1 RPL39L RPP40 RPS6KL1 RRAD RRAS2 RRM2 RRP1 RRP12 RRP9 RRS1 RTN2 RTN4R RTN4RL1 RTP5 RUSC2 RUVBL1 RUVBL2 RWDD2A S100A4 S100B S1PR4 S1PR5 SACK1F SACK1G SALL2 SAMD10 SAMD3 SAMD4A SAP30 SAPCD2 SARAF SARS2 SBK1 SCARB1 SCARF2 SCCPDH SCD SCD5 SCFD2 SCGB3A1 SCML2 SCML4 SCNN1A SDC4 SDK1 SDK2 SEC11C SEC61A2 SECTM1 SEH1L SELENOI SELPLG SEMA3G SEMA4C SEMA6C SEMA7A SENP7 SEPTIN3 SEPTIN4 SEPTIN8 SEPTIN9 SERINC5 SERPINA1 SERPINB2 SERPINE1 SERPINE2 SERPINF1 SERPINI1 SESN2 SETBP1 SETD1B SFPQ SFRP5 SFXN2 SFXN4 SGCD SGK1 SGO1 SGPP2 SGSM1 SH2D1B SH2D2A SH2D3C SH2D4A SH3BGRL SH3RF3 SHCBP1 SHF SHISA2 SHISA5 SHISAL2A SHMT2 SHTN1 SIAH2 SIAH3 SIDT1 SIGIRR SKA3 SLAMF6 SLC11A2 SLC14A1 SLC16A1 SLC16A10 SLC16A11 SLC16A13 SLC16A2 SLC16A3 SLC16A5 SLC16A9 SLC17A9 SLC18B1 SLC19A1 SLC19A2 SLC1A3 SLC1A5 SLC22A17 SLC22A23 SLC25A10 SLC25A19 SLC25A20 SLC25A22 SLC25A33 SLC25A39 SLC25A42 SLC25A43 SLC25A45 SLC25A5 SLC27A2 SLC27A3 SLC27A4 SLC29A1 SLC2A14 SLC2A6 SLC30A1 SLC35B1 SLC35D4 SLC35E2B SLC35F2 SLC37A2 SLC37A3 SLC38A5 SLC39A14 SLC3A2 SLC40A1 SLC41A2 SLC43A3 SLC44A5 SLC46A3 SLC4A4 SLC5A6 SLC60A1 SLC67A1 SLC6A9 SLC7A1 SLC7A5 SLC7A8 SLC8A1 SLC8B1 SLC9A9 SLCO4A1 SLFN5 SLIRP SLX9 SMAD1 SMAGP SMAP2 SMIM10L2A SMIM14 SMIM35 SMKR1 SMOX SMPD2 SMTN SNAI3 SNED1 SNPH SNRK SNRNP25 SNRNP70 SNRPA SNRPA1 SNRPB SNRPD1 SNRPG SNX10 SNX11 SNX18 SNX9 SOCS1 SOCS3 SORL1 SOWAHD SOX8 SPACA9 SPAG1 SPATS2L SPHK1 SPI1 SPINT2 SPIRE1 SPN SPNS3 SPOCK2 SPON1 SPP1 SPPL2A SPR SPRY4 SPTAN1 SPTBN1 SPTBN5 SQLE SQSTM1 SRA1 SREBF1 SREBF2 SRF SRGAP2 SRGAP2B SRGAP3 SRGN SRM SRRT SRSF1 SRSF2 SRSF3 SRSF6 SRSF7 SRXN1 SSBP2 SSTR3 ST3GAL6 ST6GALNAC1 ST6GALNAC2 STAB1 STAG3 STAP2 STARD4 STAT3 STIP1 STK32C STK38 STMN3 STOML2 STOX1 STRIP2 STX11 STX1A SULF2 SULT1B1 SUN2 SUSD3 SUSD4 SUV39H2 SYN2 SYNE1 SYNGR2 SYNGR3 SYNM SYNPO2 SYP SYTL1 TAF4B TAFA1 TAFA2 TAL1 TALDO1 TANK TAP1 TARS1 TBC1D10C TBC1D4 TBKBP1 TBL3 TBX21 TBXA2R TC2N TCEA3 TCEAL2 TCEAL8 TCEAL9 TCF4 TCF7 TCP1 TCP11L2 TEAD3 TECPR1 TEDC2 TENM1 TESC TET1 TEX19 TEX30 TFDP2 TFE3 TFRC TGFA TGFBI TGFBR2 TGM2 THBD THBS1 THEMIS2 THOC6 THOP1 THRA TICRR TIFAB TIMELESS TIMM13 TIMM17A TIMM23 TIMM23B TIMM44 TIMM50 TIMM8A TIMP2 TIMP3 TIPE2 TIPIN TJP3 TK1 TKTL1 TLCD1 TLCD3A TLE4 TLE5 TLR1 TLR3 TLR5 TLR8 TM2D3 TM4SF1 TMC6 TMC8 TMCC3 TMEM107 TMEM116 TMEM120A TMEM120B TMEM123 TMEM132E TMEM135 TMEM147 TMEM150C TMEM154 TMEM169 TMEM176A TMEM176B TMEM187 TMEM200A TMEM204 TMEM208 TMEM217 TMEM229B TMEM245 TMEM272 TMEM273 TMEM45B TMEM63A TMEM64 TMEM71 TMEM80 TMEM86A TMEM88 TMEM91 TMEM97 TMIE TMIGD2 TMPRSS13 TMPRSS3 TMPRSS6 TMT1A TMX4 TNF TNFAIP3 TNFRSF12A TNFRSF18 TNFRSF4 TNFRSF8 TNFRSF9 TNFSF11 TNFSF13B TNFSF14 TNFSF9 TNIK TNIP2 TNIP3 TNNT3 TNRC6C TNS4 TNXB TOB1 TOE1 TOM1L2 TOMM22 TOMM40 TOMM40L TONSL TOX2 TP53I11 TP53INP2 TPBGL TPCN1 TPI1 TPM2 TPM4 TPRG1 TPST1 TRA2B TRAF3IP3 TRAF4 TRAM2 TRANK1 TRAP1 TREM1 TREML2 TREX2 TRIB1 TRIB2 TRIB3 TRIM2 TRIM9 TRIP13 TRIQK TRMT1 TRPV1 TRPV3 TSC22D1 TSHZ1 TSPAN14 TSPAN17 TSPAN18 TSPAN2 TSPAN32 TSR1 TSSK6 TTC16 TTC27 TTC28 TTC7B TTC9 TTK TTN TTYH2 TUBA1B TUBA1C TUBB TUBB2A TUBB4B TUBG1 TUFM TWIST1 TXN TXNDC5 TXNRD1 TYMP TYMS TYRO3 TYROBP UBB UBE2C UBE2S UBE2T UBXN11 UBXN8 UCHL3 UCK2 UHRF1 ULBP1 ULBP2 UNC45B UNC5CL UQCC2 UQCC4 UQCRQ URB2 USP49 USP53 UTP11 UTP15 UTP20 UTP4 UTP6 UTRN VARS1 VCP VDAC1 VDR VEGFA VIPR1 VLDLR VMO1 VNN2 VSIG1 VSIG10L VSIR VWCE WARS1 WDFY3 WDFY4 WDR12 WDR18 WDR4 WDR43 WDR46 WDR77 WDR86 WIPI1 WNK2 WNT1 WNT5A WNT5B WNT7A XPO1 XPO5 XPOT XRCC2 XYLB XYLT1 YARS1 YBX3 YIF1A YPEL1 YPEL2 YPEL3 YPEL4 YRDC YWHAE YWHAG YWHAQ ZACN ZBED11 ZBED2 ZBED8 ZBP1 ZBTB18 ZBTB20 ZBTB32 ZC3H12A ZC3H12B ZC3H12D ZC3H6 ZC3HAV1L ZCCHC18 ZDHHC16 ZDHHC18 ZFHX2 ZFP14 ZFP36L2 ZFP69B ZFP92 ZKSCAN3 ZMAT1 ZMYM1 ZNF165 ZNF185 ZNF224 ZNF267 ZNF276 ZNF33B ZNF350 ZNF362 ZNF366 ZNF396 ZNF415 ZNF425 ZNF429 ZNF439 ZNF44 ZNF467 ZNF491 ZNF521 ZNF540 ZNF550 ZNF554 ZNF563 ZNF593 ZNF606 ZNF610 ZNF618 ZNF683 ZNF69 ZNF704 ZNF711 ZNF75D ZNF763 ZNF792 ZNF823 ZNF831 ZNF862 ZNG1A ZNRD2 ZNRF1 ZNRF3 ZSWIM5 ZWINT
Column: mmc2.xlsx-Activated_TB-PE_vs_Unstimulated-gene_name

Paper: PMC11269811 (part 2 of 3)
